Paper: PMC6890443
Gene lists read by software from the paper's tables and supplementary files (Rummagene). Names were converted to human gene symbols, whatever the organism studied; row order is not kept.

Column: CAS-110-3821-s010.xlsx-Table_S4-Table_S4_List_of_707_driver_genes
Caption: alterations against GIST progression, including SNV and INDEL of the 707 driver genes (Table **S4**)  Click here for additional data file
Genes (705): CUL1 SYK TAF15 EPAS1 SETD1B CCND1 DCUN1D1 BTK NCOR1 TNFRSF17 RPS6 AXIN2 PDGFB DKK2 DNMT1 ALK CCND3 WWC1 CD28 STAT5B GNAS NFKBIE TAL1 NAB2 RET MYC H3C2 JAK3 TLE4 CSF3R YAP1 FGFR4 ARRDC1 FRAT1 TMEM127 TEAD2 POT1 APOBEC3B PALB2 PIK3R2 ETV1 WIF1 CREB3L2 FANCE MAFB BAZ1A FANCA SRSF2 RAD21 SOX21 WNT7A ETV5 PTPRK BRIP1 PTPN13 CSNK1E WNK2 CTNNB1 KAT2B AFF3 REL WNT8A CDK6 CCNB1IP1 DICER1 JUN KEAP1 HES1 RPTOR CRTC1 TBX3 ERBB3 RNF43 CD79B HDAC1 DVL3 MED12 LRP5 FZD9 B2M FANCG IGF1R CDK4 ZEB1 STAG2 WNT6 PTPN11 KMT2A CIC ATR AJUBA DNMT3A PTPN14 PIK3R3 NUTM1 ACKR3 FGFR2 CASP9 NTRK1 APEX1 WNT9B ATP1A1 A1CF NCOA2 CNTNAP2 PMS2 TCF7 CEBPA PLCG1 LATS2 RHEB TSHR LGR4 ARID2 NR4A3 PIM1 FLT4 CDH17 HES4 ID3 PHOX2B NUP98 PTPRB SKI MET TLE3 MEN1 ZNF521 BCL3 TP53 SMAD4 TBL1XR1 ATRX TEAD1 PTCH1 DCHS2 CALR CXCR4 SH2B3 LCK WNT10B SOCS1 MAX ACVR2A LLGL1 AKT2 SFRP4 SPOP BMPR1A MUC4 RANBP2 MUTYH CAMTA1 HOXD13 WNT5B KAT6A RASA1 WNT8B GATA1 ZRSR2 ERBB2 FAT3 FZD7 PTPN6 ELF3 LMO1 SSX2 ARID1A GLI1 SOX2 FBXO11 SDHA POLG LLGL2 TNFRSF14 WNT3A GRB2 SSX1 PRKACA IDH2 IRS2 CARD11 BCL2L1 ARID1B NTHL1 SFRP1 FAT2 PPP6C SDHD PPARG KAT6B BCL11B IKZF1 CPEB3 CYSLTR2 USP44 KNSTRN CBLC CUL3 ATP2B3 TRIM24 PDPK1 NFATC2 XPA JAG2 RPL10 FOXO3 DGCR8 MECOM FUBP1 WT1 MAP2K2 PDGFRA CBFB MOB1B PTPRT EED BUB1B ELL MAPK1 GRIN2A TSC2 CDX2 KDM5A HES2 HEY1 ERCC3 SIX1 SIRPA IDH1 MAPKAP1 FOXR1 ATM TEAD4 PIK3CA SDHAF2 PAX5 DKK3 MLF1 HES5 TSC1 FUS TLX3 SH3GL1 MSI2 ABI1 HIF1A PBRM1 FLCN VHL CTCF MAML3 RBM10 SET MYOD1 SFRP5 WNT5A FRAT2 HNF1A TFE3 NT5C2 CHEK2 SMARCD1 SOX9 KLF4 MLST8 CREBBP IL6ST MYCL PRDM16 TRRAP TRAF7 GATA2 BCL11A CD79A AFF4 MLLT10 SMARCA4 E2F1 CLTCL1 WWTR1 QKI TERT CIITA NPRL2 UBR5 NOTCH4 DEK RPL22 ARAF GSK3B FZD4 RHOA CCNC MUC16 BRAF DAXX CDK12 BCL2 PTPRC FHIT FOXO4 WNT10A ERRFI1 NKX2-1 DDB2 LGR5 CREB3L1 RB1 TFEB KMT2C CDKN1B LYL1 MLXIPL BIRC3 PDCD1LG2 POLQ SUZ12 CRB3 SND1 PDGFRB STK4 MRTFA USP8 DROSHA CASP3 EWSR1 FCGR2B SMARCB1 BTG1 SDHB SUFU PHF6 FES LRP6 ARNT LRIG3 ZNRF3 WNT9A MNT SSX4 TCF7L2 STAT6 MDM4 MAP2K4 ZNF217 EGFR CDKN2B FZD5 DDIT3 RIT1 DKK1 DKK4 KDM5C TPM3 CHD4 DEPTOR RPS6KA3 HES3 TGFBR1 ERBB4 BCL10 MAF SAV1 HLF ATF1 ABL1 ESR1 TRIM27 ROBO2 TLE2 CYLD U2AF1 ELF4 SBDS SMAD3 TP63 WNT11 HOXA11 EXT1 POLE XPO1 AMER1 SMO FBLN2 MLXIP FZD2 FAS FAT4 TCL1A PTPRD LARP4B YWHAE HMGA2 MGA CBFA2T3 NRARP FEN1 KRAS BRCA2 TCF7L1 H3-3A CD274 OLIG2 STAT3 NFE2L2 MAP2K1 NCOA4 PLAG1 PSIP1 ERCC5 NTRK3 BAX HMCN1 CSNK1D CSMD3 SPEN MYB SMARCE1 PPP2R1A CDC73 SGK1 BCOR PIK3R1 CRLF2 PER1 LRP1B ARHGAP5 ACVR1B NDRG1 CRB2 MPL RAC1 FANCC WRN NOTCH2 PSEN2 DCHS1 CHST11 NF1 GPC5 CACNA1D TET2 HRAS MTCP1 ERCC4 TNC EXT2 STIL MN1 RAD17 JAK1 FZD10 IFITM1 CASP8 CTNNA2 RICTOR PRDM2 USP6 HMGA1 KDM6A RAF1 ETV6 ZBTB16 DNER ELK4 BCL2L12 SFPQ FEV FOXA1 CCND2 NTRK2 RPS6KB1 DDX5 FBXW7 CDH10 STK11 RUNX1T1 TLE1 XPC NRG1 RSPO3 KDR LZTR1 SALL4 EBF1 GNAQ BCL6 BCORL1 BIRC6 DDX3X SIX2 PML FAT1 RMI2 FLI1 PABPC1 PRF1 MTOR ERF SETD2 SMAD2 KAT7 CNOT3 ZMYM3 TEAD3 ARHGEF12 GNA11 PORCN AXIN1 RECQL4 WNT2 TLX1 STK3 NPRL3 NSD2 WNT1 MAP3K1 RAD51B RHOH CDKN2A HOXA9 SFRP2 RUNX1 CTNND2 HEY2 N4BP2 TNFAIP3 DDX10 NOTCH3 KCNJ5 WNT7B POU5F1 FZD6 ZFHX3 BARD1 MOB1A MYD88 PTEN TGFBR2 FCRL4 BCL9 IRF4 DVL2 MDM2 CNTN6 FOXO1 SMC1A CREB1 NCOA3 GPC3 CCR4 TAL2 ERG WNT4 RPL5 LEF1 MYCN AKT1S1 CCDC6 MAP3K13 DNM2 FANCF ABL2 SLC34A2 NOTCH1 LMO2 RFWD3 AKT1 RSPO1 ETV4 IFITM3 IL7R AR NSD3 MAML2 NBN FH WAS TET1 SRSF3 SKP2 PIK3CB ARHGAP26 EZH2 WNT16 PAX3 GATA3 CUX1 EPS15 RSPO2 IKBKB IRS4 MXI1 STAG1 FOXP1 SOST H3-3B KLF6 POLD1 INPP4B BIRC2 ETNK1 CDH11 CRB1 HNRNPA2B1 SRC CDKN1A MSH2 AKT3 LIMD1 TCF3 PREX2 LATS1 HOXC11 CLTC SF3B1 ASXL1 CSF1R MCL1 RARA NFKB2 DVL1 DDX6 CHD2 PPM1D APC MGMT MAGOH NPM1 ARHGEF10 CDKN2C TAOK3 SDHC TENT5C CBLB CDH1 NCOR2 GRM3 PRKAR1A EP300 LEPROTL1 MYH9 CBL HIPK2 SOS1 RAP1GDS1 FZD8 BAP1 MALT1 CNBP FZD3 MSH6 BCL9L P2RY8 ROS1 SETBP1 KIT FLT3 BRD3 ZNF331 JAK2 DDR2 HOXC13 KMT2D MITF FSTL3 ASXL2 EIF3E TAOK1 BLM ACVR1 NF2 HIP1 CD74 PRDM1 TRIM33 BRCA1 FOXL2 EIF4EBP1 ARHGEF10L NRAS POU2AF1 LPP HOXA13 WTIP PTK6 CCR7 MLX ERCC2 MLH1 FGFR1 HOXD11 IGF2BP2 FANCD2 TAOK2 CARS1 E2F3 HEYL CCNE1 FZD1 CDK2 PBX1 BRD4 FGFR3

Column: CAS-110-3821-s011.xlsx-Table_S5-Unnamed_3
Caption: (copy number ≥1.5), a frameshift mutation in RBM10 showed reduced mRNA expression level (Table **S5**)  Click here for additional data file
Genes (5): MAML3 MGA USP44 RBM10 CHD2

Column: CAS-110-3821-s012.xlsx-Data_S1A-Data_S1A_List_of_nonsynonymous_SNVs_and_short_INDELs_of_65_GIST_samples_obtained_by_WES
Caption: sequencing were carried out as described previously,23 and primer sequences are shown in Table **S1**  Click here for additional data file
Genes (902): MAX MAP7D3 PMS2 INPP4A LINGO3 L1CAM ADAMTS16 C16orf96 LRP1 PPAN-P2RY11 LHB GPR162 ZNF232 UGT1A3 C8orf33 COPS4 SON ZNF248 ATP10A MYO18B LENG8 SIGLEC12 NLRP3 SPATA31D1 ARHGAP4 RMI1 COL14A1 ASCC3 SLC39A10 SORCS1 RAMP1 OR6P1 CEP135 CDHR5 MOGAT3 RMND5B DOCK8 MUC16 COL18A1 BCL9 HOXA5 CDC7 ALOX15 MUC6 PTEN SMC1A MBTPS2 SLC9A6 GRID1 HPGD MGA ATP1A4 DHX15 GUCY1B1 SETD1B CHD2 FLNC ECD TRIP11 PCDHGA5 CEND1 RICTOR HDAC1 LRP1B VWA5A TCN2 LENG9 CTSF FMO2 GTF3A SLC13A3 FKBP3 WDR37 SYT4 FAM76B BRD10 SYT14 ZNF92 ADIG PHF21A ARMCX4 PIEZO1 ERVFRD-1 ZBTB4 USP5 GJA1 MYT1L TRPM4 SHROOM4 MEGF9 PLD4 SLC35D4 CAB39L NF2 ODF2L FLG DNAJC27 TSPAN12 CFAP46 CDC42EP1 VPS4A CXorf66 ANAPC2 WDR53 KCNJ12 ACAT1 MOK ZNF675 POGLUT2 PSMD4 TSFM SLCO6A1 SPTBN4 LTN1 VPS26B GABRD PARP4 FADS3 REG1B DPYSL5 PDGFC SEMA4G NKPD1 PDK2 RYR3 GPAM CDK12 TBC1D20 FBXO39 USP51 QRSL1 PROS1 RREB1 FBXL18 MLXIPL DNAH11 TRIM41 ANO4 LGALS3BP KCNV1 CLPB LINGO4 KRT73 ZNF814 TTPA VSIG10L WDR47 ATG2A EPM2AIP1 PAGE1 OR10P1 COQ3 WDFY4 IFNAR2 HNF4A SVOP SLC9C1 GCFC2 ZEB1 KRIT1 APC2 MAML3 TMEM169 IPMK DNAH7 ZNF678 TMEM63A VIPR2 DNAH14 FMO5 CBLN1 KIF14 ZNF681 ZDHHC14 TCF4 XKRX RGL3 IRX6 SCAND3 ZNF99 SACK1A KANSL2 ARHGEF2 PCDHA12 SLC40A1 LGALSL EDN3 SPTBN2 RPGR CCDC40 CYB5B CHGA FOXN4 BAGE4 PHF2 SF1 LRCH4 GPD1L RMC1 DHX29 ZNF98 SYNE3 PPFIA2 PIKFYVE CPNE4 OR10C1 SSTR4 HAS2 PALS1 PKD1L2 ZNF208 AP1B1 PCDHGB6 SEPTIN1 NUP54 OR2T6 NFKBIE DCAF12 TNXB WASHC2C ZNF76 TAS2R8 ADGRF5 F5 HSP90AA1 LIMCH1 KCTD13 MYO9B LARS1 OR2T5 SLX9 NLRP4 CPQ CKM SVIL SERPINF1 QRICH2 PCDHGA3 ERC1 ITGAE ZC2HC1C TRIM24 PIK3AP1 SDK1 FUT9 ZNF114 UFL1 NTN5 PHEX HNRNPCL1 KLF10 SPRY2 PCYT1B KDM1B KIF17 PKD1L1 GARIN5B TRPC4AP SULF2 LRRK2 ITPRID2 ZSWIM8 NMT1 SPTBN5 DENND4C MINDY2 CCDC8 DLX5 CCDC51 CECR2 ANKRD30A WNK2 ZNF418 NUP153 BAGE3 HNRNPCL3 GRM4 FASN ANK1 RIC8A RASL12 NDUFA2 CYBB CIZ1 PKDREJ UNC80 DNAH2 TRPM2 HFE FANCB TRPC7 SLFN11 CDNF HOXD12 CSDE1 IER3 PLA2G7 MACF1 H1-10 GTF2IRD1 ESRRA NPHP3 HEPACAM KRTAP5-8 LRP3 ALX4 PTGFRN SHISA9 CTNNA1 GFRAL TGM3 KLC2 GYS2 SRRD ZNF547 SUPT6H UGGT2 ZNF254 PTPN11 MYD88 NAV2 SCIN OR9G1 ADAMTS18 AHNAK2 PTPN14 ARHGEF40 SOAT2 HSD11B1L LUZP2 MAPK8IP2 CAPN14 TENT2 AP3B1 KIF1B CSMD3 PRDX3 NOTCH1 PDLIM2 NKAIN4 TBR1 LSM12 ALG13 GPRASP1 TENM2 CYLC1 KCNJ16 EXOSC4 LRRC59 TTYH1 LARP1 IGSF9B RAPSN BATF2 ARHGAP32 PAX8 FRMPD1 TBCCD1 RSAD2 TVP23C CPEB3 OLA1 ABCA9 GTF2I MIDEAS DPYD ZNF395 RASSF8 PPP1R16B MTSS1 RAB33A MSTO1 SEMA3G ZNF20 TXNIP OR4Q3 GET4 NCOR2 MDGA2 RIMS4 LCAT BTK AGL ZFHX4 SIGLEC10 CREB3L3 HR ADGRB2 ADAM9 CEP350 FTH1 CYP4A11 HOXB3 UBALD1 OR9G9 CCDC186 EPHB1 SCN3A THAP11 CR1 RNF126 PLXDC1 NPAT SPATA2 EFEMP2 PRSS8 OGT KIF19 CHRNE CAPSL XAF1 ZNF679 FREM2 GDPGP1 ZNF618 ARAF GLUD2 JADE3 NFU1 ATP8B1 TGS1 CLEC11A CHD8 PPP6R2 H2BC21 CHD5 TH SMG1 CD63 KCNJ18 FAIM2 LILRB5 SPC24 NEB GAPVD1 PRR36 RIN1 LMF2 SUMO2 ADHFE1 TVP23C-CDRT4 ZNF717 POLA2 TARDBP MACROD2 MAP3K21 A2ML1 SUPT5H BRINP2 KLHL33 GRIN3A RHOT2 VKORC1L1 MAP3K11 APIP EXPH5 TSC1 CARF LRRIQ4 EDNRA SPOCD1 CACNA1C SH3TC1 SREBF1 RYK LYSMD2 LRTM1 PTPN2 DNAH8 PLCH2 SLC10A2 PPAN CCDC92 STRC GEMIN5 TNPO1 OR2M7 KLHDC10 ZNF630 VAC14 CDKL2 OR10G9 S1PR4 RIPOR3 DLC1 SAMD4A OR14C36 PREX1 ORAI2 EPN3 NDUFV1 PDE3A ARID4A ZNF407 ACACA PGBD5 MYH2 IK MCOLN2 KSR2 UNC5C PGAP1 PKN1 PAN3 RFTN1 OSR2 CPNE6 FOXL2NB NECAB2 ANO1 OTOL1 JADE1 PABPC3 DNHD1 NEUROD1 MPHOSPH10 ODC1 CLDN9 RAB23 HERC5 CUL9 WDR19 BLTP2 ZNF207 MASP1 OR2T33 SLC12A4 WDR59 TOR1AIP1 KCNH8 LILRA3 USP8 ATP13A5 ROM1 GLMN ZDHHC5 MYH7B PSTK PIGV UBR7 CYP4Z1 TMEM33 TCF7L1 SUSD1 DMGDH MFF DYNC2H1 ACSF3 KNDC1 DAP3 IGF1R MRPS16 SLC25A36 PNPLA7 USP4 HOXB13 EIF4G1 ATP6V1B1 AKAP6 BARX1 TAS2R14 UGGT1 RNF115 TTN NCAM2 PCDH11X HSP90B1 HNRNPCL4 CDH7 DEFB116 SORBS1 HOXC5 SYNE1 KIT CARMIL3 DYRK4 UPK3B EP400 SCFD1 RRAGA GOLIM4 CA11 GFM2 CARMIL1 DYRK3 KIR2DL3 RB1 TMTC3 SCAF4 HLA-DPB1 TEX14 EGFL6 LRIF1 KRTAP1-3 ATXN2 LAMA1 LTF ATP8B4 TNFRSF14 MTR RNF213 DCAF6 MUC5B HRNR C6 PRCC ZNF91 RBM12 CREB3L1 UNC5CL CTSG SEMA3F TMEM132C MYCBP2 CCDC73 PDE11A SLC37A2 OR7D2 PDCD6IP SRPK3 SLC36A3 LMTK2 OR5M9 PCLO PDE8B TOE1 LRRC46 KLHL29 ERBB4 ARAP2 ZNF385C TRIML2 SYP MAN2B2 FCGBP TRPC4 DAG1 PSIP1 BDKRB2 ALDH1B1 SF3B4 KMT2C SLC17A8 ZNF280D MYO3A PPP2R1B ANKRD16 NCKAP1L BAGE5 BTAF1 PUM2 SEZ6L2 EIF2B3 PLEC ATP13A3 PCDHB4 FBXO47 OR52E8 FAM149B1 SRRM3 NOTCH3 WDR7 MYH4 TBC1D9 OBI1 POTEF MUC12 CASK CREBBP SLC30A3 CPS1 HRG CLEC10A MUCL3 SYMPK AMER1 SRCIN1 SEC23IP EPPK1 NYNRIN DNMT3L H6PD GSK3B SNED1 CX3CR1 ARRB1 CCT5 TAS2R10 RUNX3 CENPI ZNF408 CYP4F2 EPHA1 GGA3 OBSCN AUTS2 DOK2 AHRR RGS3 RAD18 VWA5B1 TRIM63 PTCH2 ISG20L2 MUC17 ZNF532 FAM53C TERB1 RCC1 USP44 SLC15A1 TNFAIP3 OR10G2 ZC3H3 OR5D18 ANKRD30B KALRN CLHC1 NRBP1 HLX FREM1 DPYS KISS1R DNAJC14 CPZ EPHA4 LCE2D PPIL1 NLGN1 ZC3H13 TARBP1 FAAH FCHO2 CEP250 RAPGEF2 BSN SIGLEC5 C11orf24 EIF4G3 VPS13B MAGEC3 PIK3CA CHD3 PTCH1 ZNF174 RP1 BTBD2 MYH3 WDR87 SMTNL2 RERE TMEM209 BACH1 PIP5K1C PDPN TSPO SHROOM3 MPHOSPH8 TBC1D30 ARL14EP SULT1C4 SPTAN1 LAMC1 CBL EFHB ANAPC4 AKAP8 CADPS CFAP68 RPAP2 PPP1R37 TRANK1 TET3 PPIB CWF19L1 CNN2 INSR EMILIN3 AMACR FITM1 AP3M2 VPS13C HELZ2 MYO10 SEC14L3 OR4M2 UGT1A5 MED12 COPS3 FAT3 POC1A PARP14 PCSK5 BBS7 EPB41L1 TTC27 GALNT9 IL13RA1 COG6 OR6C3 GRIA2 SLC2A13 CTDP1 MUC4 SAP130 SLC16A8 MAPKAPK3 ELOC CD101 YBX3 PARP9 IL12RB2 IFT46 CACNG5 GTF3C2 SH2D3C TDRD9 PRAMEF1 ZNF709 DDX31 HPRT1 ADGRV1 SVOPL ARSI ADGRG4 SCN4A CACNG4 TDRD3 ABCF2 CMSS1 MFHAS1 CAND2 RPA2 PTAR1 AFF2 MAGI3 MICALL2 PDC ANKRD2 KIDINS220 GDI2 PDGFRA FGD2 OR5T1 GRAMD1A RIBC1 SAMD7 PSMB9 LELP1 CCL11 SERPINB7 MYH8 UBAP2L MID1 CNTN4 STARD8 TRMT10C SLC37A1 ZNF816-ZNF321P LRRC30 SEC24C ARCN1 RBM10 SMCO3 NF1 MYBL1 PHF20 RABGGTB ATP6V0A4 SLFN12L RLF HMGXB3 HEXD PKHD1L1 DOCK6 KRT19 KIF22 RELT TRAPPC11 CCL21 TBL3 ERBIN CXADR KCNG4 TMEM139 NR0B1 FRY FBXL13 TMEM225B SRRM5 MARS2 AIFM1 COPA SRGAP3 RFX4 SLC12A5 PARD3 THOC7 CPXCR1 SPON1 GCN1 ATM

Column: CAS-110-3821-s012.xlsx-Data_S1B-Data_S1B_List_of_nonsynonymous_SNVs_and_short_INDELs_of_65_GIST_samples_obtained_by_CCP
Caption: sequencing were carried out as described previously,23 and primer sequences are shown in Table **S1**  Click here for additional data file
Genes (78): AR CSMD3 LTF DPYD EP400 AMER1 PDGFRA TCF7L1 DST KMT2D CRKL LRP1B PKHD1 IGF2 SETD2 SMARCA4 PRKDC RNF213 UGT1A1 TSC1 IRS2 MAP2K1 FGFR2 WAS MRE11 EPHB4 MDM4 CDKN2A TRIM24 PTPN11 LTK NOTCH4 BCL2 SYNE1 PDE4DIP DDIT3 HSP90AA1 JAK3 CCND1 TNFAIP3 KMT2C CTNNA1 CARD11 CDK12 EP300 COL1A1 ERBB4 MYD88 ROS1 ESR1 IKZF1 PSIP1 MTOR HNF1A ZNF521 AKT1 CREBBP NOTCH1 XPO1 BRIP1 EPHB1 FLCN ITGA10 RECQL4 PLEKHG5 ATM PIK3CA IGF1R PAX8 RB1 CBL PIK3R1 FGFR3 KIT PTCH1 TFE3 PER1 FLT3
